Paper: PMC3377073
Gene lists read by software from the paper's tables and supplementary files (Rummagene). Names were converted to human gene symbols, whatever the organism studied; row order is not kept.

Column: emmm0003-0266-SD1.pdf-0-Gene
Caption: in mice, we first measured acute tail withdrawal response to a noxious cold stimulation (**Fig 1A**)
Genes (11): HCN1 HCN2 HCN3 HCN4 KCNA1 KCNA2 KCNK2 KCNK4 MRPL32 TRPA1 TRPM8
